Gene lists read by software from the paper's tables and supplementary files (Rummagene). Names were converted to human gene symbols, whatever the organism studied; row order is not kept.

Genes (1093): CCR1, LRRN3, TMEM38B, TACC2, BCL2, CDO1, JUNB, TMEM63B, PMVK, RORA, KCNJ16, GMPR, RHPN2, MT1A, CCL8, KLF15, PALM3, UGT1A10, NUCB1, ELMO3, AKTIP, DNASE2B, FMO1, GTF2F2, PAQR3, DDI2, MTPN, B3GNT8, LBP, GIPC1, PPARD, SLC30A5, FOXA2, NRM, BACE1, BLVRB, PCID2, PLA2G12A, PBK, FRMD3, RAI2, IL1B, AGPAT2, RND3, HSD17B4, CACNA2D1, GYS2, CXCL14, TMEM144, CTH, OLR1, KLK15, SPART, DNAL1, PP2D1, DPY19L1, CENPO, OSCP1, SLC25A4, CA3, TGFBR3L, ARL3, RACGAP1, RRAGC, LTC4S, S1PR5, UBD, MLXIPL, SPATA33, TRPC1, CLUH, SYNGR1, TGFA, ATP11C, CD247, AIG1, ETNPPL, NCAPH, MFSD6, PARVB, HOMER2, GNMT, SLC35E2B, ITGA8, ACSM3, ARHGAP8, UGT2A1, IRF8, DMTN, BAG2, GLYAT, TRPV5, CRP, NEMP2, CCS, ECHS1, SCRN2, TMEM160, SLC29A3, TNFAIP1, HMGA1, CCDC120, PIM1, TMEM45B, PRR18, ATIC, ALDH3B1, ARMC12, RASL11B, FOLR2, ARSG, CSKMT, MDH2, C2CD2, GLUL, FIBP, OGDHL, HAL, FOXA1, TRIP12, RNF128, EXOSC9, TP53INP1, ACAA2, PER2, ORM1, PECR, NXT2, DNPEP, SMLR1, UNC5B, SPINK5, TMEM220, IL20RB, NYNRIN, DZIP3, EEIG2, KLHL3, CDK1, MYO1B, ARPP19, CCN2, CCL2, GPR143, FAM174B, NAA50, DHRS7, PCCA, FGA, TCAIM, PSEN2, POLA2, MYC, EXTL1, FBXW9, S100A16, HOGA1, HSD3B7, SLC6A8, SLC5A9, SLC25A48, PTGDS, DECR1, LMNB1, CALML4, SC5D, FBLN1, S1PR3, SLC25A15, MTMR7, NDUFA3, VPS13D, STX7, PTPMT1, ACSM4, GCM1, CABLES1, LIMK1, TMSB15A, OAT, DYM, RFTN1, IFIT5, KRT18, MOCOS, CPT1A, PCNA, CCL4, HEBP2, ZAP70, HACD3, HSD17B13, SLC46A3, PALB2, SCNN1B, INKA2, ACVRL1, GABARAPL1, SACK1F, ACSS2, BTD, BTG3, ANKRD33, RFX5, MDK, PYM1, SGK3, AMBN, MARVELD3, CDKN1A, MCM2, RBP5, FAM81A, HERC6, MORC1, SDR9C7, ZFYVE1, S100A10, ZBED3, AASS, KLF10, GADD45G, ITGB3, EFNA5, CYP39A1, PHF23, CHAC1, PROSER2, STARD10, SYTL1, KLF9, TM4SF4, CNNM2, AKR1C1, HSPA14, TUT7, FAXDC2, TUBA4A, TSC22D3, ASAH2B, BST2, ATP8B1, TSKU, DDX39A, SEMA3B, PITRM1, PLCG2, RGN, TNFAIP3, CMKLR2, MUTYH, IFITM2, NDUFV1, TOB1, CCNB1, UGT1A6, MPDZ, TM4SF1, TSPAN4, SLC10A1, ACADS, SERPINA5, RILP, PDE8B, PIGL, TPST1, TEX2, TM7SF2, TIMP3, CRABP1, UBE2L6, EREG, GPT2, CORIN, ECH1, IL18, AKR7A2, ARID5B, FZD5, UBA7, PER1, CLIC1, TENT5C, ENPP1, PC, TRIM37, MRPS27, TREX1, PARP12, ORC6, RHOQ, ADAT2, ZBP1, IFIT3, RAB3IP, SELENON, IRF3, PLEKHH2, STIM1, SCAMP1, SELENOW, ARAF, CMPK2, MSR1, GLS, FOXS1, TTC22, SLC25A17, KIF20A, DDRGK1, FOXM1, MMP9, ABCG5, TENT5A, EPB41L4A, EAF1, MAGED1, CNDP2, CLIC2, C5AR1, MPHOSPH10, SARAF, CCDC34, HMGN1, BMI1, PLBD2, SYNPO, CELSR2, RETREG1, DTWD1, PABPC4, A1BG, BUD13, IMPA2, CKS2, HMGB2, TES, WDR70, APMAP, EML2, RHBDF2, PALMD, DSCC1, STK38L, CUX2, KATNB1, RNPEP, RASSF6, RETSAT, FRMD1, UAP1, MVK, APEX2, PIK3AP1, BBS12, JMJD8, CREB3L3, DIO1, MYO6, RCAN3, GLB1L, ITM2C, CASP2, CHCHD10, GBP1, APOA4, ACADL, SYCE2, MAN2C1, TMEM248, DLGAP5, REEP4, MKS1, SGK1, CIDEC, BAG3, LGALS9, ZDHHC2, TREH, HBM, ARMCX6, SCAND1, APOA5, ATG16L1, TMPO, TTC7A, SPATS2L, FBXW4, SLC25A47, CES1, ATOH8, PM20D2, TMEM181, VWA3B, BTG2, PLN, VWA8, FKBP1B, CLDN15, HADH, AMACR, HMMR, SOD1, S100A12, TSEN34, ACAD8, CDC42EP5, A2M, SLC66A3, EBP, RAP1GDS1, SRI, CIMIP4, SH2D4A, RRAGD, FOXO1, USP2, ALMS1, ASB4, PIGR, SHISAL1, CCDC71L, OTC, GCHFR, PLPP3, NMRAL1, SORBS3, RNASEH2B, VCAM1, CCL3L1, ADHFE1, TTC32, LAMB1, ST3GAL6, POLE, CLSPN, TNFAIP8, GCDH, SPP2, SH3YL1, PRKAB2, ARG2, SMC1A, CXCL11, PLP2, STARD4, SLC26A11, LIN7A, ECHDC2, AADAT, MYCL, MITF, CRIP3, ACVR1, MMUT, IFITM3, H2AZ1, SLC37A4, MX2, TET3, ME2, PSMB9, ACAT1, STBD1, S100A8, CLDN14, NDRG1, HAUS1, ZFP36, DFFA, PKD2, CYP1A2, NPM3, GAREM1, GEMIN5, MCM4, CYP20A1, PLIN3, ARHGEF16, SLC25A27, VTN, ADSS1, SLC2A2, SPATA4, SLC37A1, PDZK1IP1, GRHPR, SERPINB9, KPNA2, GOLM1, HSD17B2, PAQR9, ENO2, SLBP, TUBB6, ABHD17C, TNF, SLC22A3, GIMAP8, HMGCS2, SLC35E3, FETUB, KLHDC8B, KCNK5, FEN1, PPP4R3A, CLIP2, RHOBTB3, GMFB, TBC1D17, ALDH18A1, SALL2, EDEM3, AGXT2, PSRC1, TJP3, PIK3R4, CROT, PANX2, SMARCC1, KYNU, PM20D1, NUDT2, UBAP2, TFEC, KIF4A, PXYLP1, FNBP1, TM4SF5, AQP9, FCSK, MAP4K4, OASL, WDFY4, YDJC, NPR3, YEATS2, PROX1, FOXO3, PCP4L1, ALOX5, IL22RA1, LDHD, KEL, PHYH, SORD, TMEM52B, UBE2C, RFC3, IGFALS, WASHC3, GLTP, DOK7, TIMM8A, VCPIP1, BCO1, MARCKSL1, PARP14, RIBC1, LPIN1, MT-ND1, LY75, NAGS, GLRX5, NSMF, IGFBP1, KIF12, ITIH4, PLP1, ZBTB16, ARL11, PKD1L3, CDKN3, TCEA3, ICOSLG, ME3, TRIM8, SAA4, RAB34, RHNO1, MAFB, CHST7, TSPO, ZFAND5, ZBTB47, CREM, PSMB8, INPP1, TAP1, SLC1A2, EGLN3, CENPK, LPIN3, AACS, GRAMD1B, TAP2, TMPRSS2, ENC1, SPATA20, TMEM167A, NFIL3, WNT4, ACACA, HMGCL, GPCPD1, ABRACL, FABP5, SESN2, UBE2A, MMD, GDPD2, NHSL1, PRIM1, AMPD3, ALDH2, GPX3, CTPS1, PPL, NOCT, RILPL1, MFSD1, GPNMB, BUB1B, RPS6KL1, RNF145, ST13, THBS1, PDHB, GCLC, TPRKB, PLG, NOXA1, LYZ, IFIT2, CDK2AP1, PLSCR1, SLC25A20, KCTD9, PAFAH2, MAOB, PSMA5, SULT1A1, MGST3, SOCS2, ZNF219, ZC3H8, PCK1, UBE2T, PTTG1, NFKBIA, GLDC, PGC, PYCR1, STAT1, MARCO, IFIT1, TERF2, PDP2, CNN2, GIMAP4, RASL11A, CEBPB, NUF2, FKBP5, TRIM63, RRM2, KNG1, FFAR4, NOD1, POLD1, SHMT2, DNPH1, XYLB, AEN, LGALS3, PARP3, SAMHD1, GINS2, ACACB, MTFP1, HSD3B1, RAD51, SLC51B, PAPLN, EVI2A, ACOT12, DHX58, WASHC4, TSPAN6, CCNE1, POLD2, CLEC7A, OPTN, GP9, MB21D2, LGR4, E2F1, LIPG, PACSIN3, SLC13A5, BCKDHA, SLC25A21, IRF7, ADAMTSL4, PPP1R3C, ATL3, HACL1, SERPINF2, LRRC23, POU2AF1, TACC3, CCNF, SLC22A7, CENPU, IYD, RELB, HHEX, TIMM50, SLC13A3, CA2, PPP1R3G, CISH, LY96, SLC16A5, PADI2, SUV39H2, TNFSF12, RIPK4, TNFSF13B, ANK3, ABCD3, ELL, TRIM14, PTRHD1, MOB3B, MFSD2A, LCK, FOXA3, S100A9, TOR3A, MICAL2, PCSK9, SLC30A1, SUCLG1, EIF4EBP3, DPH2, HAO2, ARMC6, HSD17B8, ADAD1, MESP2, HOPX, RNASEL, TREM2, ENTPD8, PARG, CYP2E1, ZSCAN2, ACOX1, SLC45A2, KPNA5, ZPR1, SDR42E1, ENPEP, SUCNR1, FCN2, SFXN1, ALAS2, ELL2, MBTPS1, GNPNAT1, SEPHS2, TNFRSF12A, FASN, PEX14, NNT, APCDD1, RCAN1, CD9, SIK1, MCUB, CERS4, FMO5, SLC17A4, CHN2, MT-CYB, FLRT3, RAD51D, GHR, GCK, CRYAB, TTK, PHGDH, NUDT19, GOLT1A, DISP3, HPRT1, IFI44, TAT, WEE1, BMP6, HPD, PEPD, ISG15, BRCA2, HSPB2, PREP, RAPH1, CAMK2N1, ASF1B, KCNJ8, UBE2E2, BRCA1, TMEM38A, MYRF, MAD2L2, ISOC2, IL27RA, GBE1, ENTPD3, HSD17B6, CYP27A1, SLC25A25, CYP7A1, ABAT, GPR183, YWHAH, SERPINF1, MSX1, BCL2L1, ZNF385C, AFM, FAM20A, SEC61G, KIFC1, TP53INP2, ST3GAL2, EMP2, MCOLN3, IL10RB, ANKS4B, SPR, CELSR1, BLVRA, DECR2, EPSTI1, PPTC7, TUBB2A, BDH1, UROC1, RNF213, ABHD3, AMDHD1, NQO1, SDSL, LDLRAD4, RARS2, TRIP6, INHBB, CD276, RDH11, CXCL10, SCD, PINK1, ETFA, DAPK1, NUSAP1, SMC4, NEK2, NAXD, GADD45B, NOL3, LYSMD2, PPAT, RFLNA, FJX1, NR1H4, MCM10, PIBF1, CNOT6L, NINL, FGG, TESC, SLC16A6, CYP26A1, ARRDC3, PRPSAP1, SERPINA7, DMBX1, PSMC3IP, RGS10, HELLS, SCIMP, PRSS35, FXYD2, TCF19, HAUS7, IKBKG, PEMT, CYP4V2, PTPRU, LGALS1, MSRB1, LCAT, HERC5, GNB2, RARRES1, SLC39A5, MUC13, SH3BGR, CD48, PDIA5, UHRF1, CELA2A, INSIG1, NAT8, PLEKHG6, XKR9, RCE1, ACAD11, BAX, BBC3, SESN1, PPP1R1B, OAS1, PHB2, TYMS, AGMAT, PRR16, GBP7, FAM149A, CDC42EP1, CMBL, SUSD4, AR, TFRC, LRG1, PAPSS2, OLA1, DEF8, ID2, DGAT1, CD300C, RDH10, PHLDA3, ZNFX1, MPZL2, DDX60, RPL3L, RGS16, SLC16A4, SPINK2, CDHR5, THRSP, TMEM91, B4GALT5, AQP7, LSMEM2, DKK1, PCM1, PANK1, CYP1A1, GATM, SDS, SLC67A1, ULK1, SLC38A3, SORT1, SCGB1A1, ILDR2, NABP1, UBXN8, ACSM5, GZMA, ZBTB7B, SGMS1, AVPI1, PHLDA2, IZUMO1, DUSP1, TKFC, HAMP, FGF21, SLC2A8, DNAJC12, SERPINA11, CPXM2, TLE1, ECI1, HSPA1A, MX1, P4HA1, CDC20, GRAMD2B, GBP5, TRAF2, NADK2, AHCY, WWC1, STMN1, RNF125, EEF1E1, PMPCB, CPB2, HGD, ETFDH, CYP4F2, AUH, ZDHHC19, CENPH, FGB, ACOT13, RAB3D, SGPL1, FZD4, DUSP14, VSIG10, CSAD, ISG20, HBB, RCL1, ERN1, SLC5A6, CXCL9, BIRC3, AFP, ARF6, TOPBP1, SEC31B, DOK2, TTC23L, OAZ3, RIGI, EGR1, HSPH1, F12, NUP210, F9, PHYHIPL, ATAD2, OCLN, PTDSS1, SLC29A1, GM2A, IFI27L2, CFH, AHR, UGT1A3, HRG, PAQR7, ITPKA, MCM3, GSTA4, SMS, PCLAF, KLHL25, ANGPTL4, SGCD, CBR3, NFKBIE, TUBB2B, TXNIP, GLTPD2, KNSTRN, FAM107A, APOC4, HNRNPA3, ENTPD5, APCS, DHRS4, PPP1R10, RHOB, SULT1C2, GJB1, PGRMC2, SLC36A4, BPHL, TLR2, LAT2, CD302, PCSK6, SALL1, PLEKHA4, PIR, DSC2, LAPTM4B, CMKLR1, EEF1AKMT3, ABCG1, EPCAM, RNF43, AP1S2, PLIN4
Column: 12864_2015_1283_MOESM2_ESM.xls-Table_S1-AccID

Genes (1321): KNG1, CLUH, SLC46A3, ORM2, POLA2, PACSIN3, GRTP1, P4HA1, XYLB, EEF1AKMT3, ACVR1, SMC1A, CLDN15, A1BG, TMEM52, LAMC1, LGR4, KCNK5, AJUBA, TNFSF13B, PHGDH, STARD10, FOXO1, MDH2, GPCPD1, SLC25A4, PROX1, ACAA2, CD48, HSPH1, KLHL25, GSTA1, PGRMC2, NNT, ELMO3, TUBA1C, FAM149A, CYP2C18, SORD, UGT1A1, CYP7A1, SMLR1, KPNA2, RGN, PIBF1, ZNF407, TEKTIP1, DDRGK1, SPR, PLEKHA4, INPP1, PLP2, DFFA, LDLRAD4, ITPKA, BCL2L11, KCNJ16, CASP2, MKI67, FGB, SUCLG1, RAI2, AGXT, DOCK7, SARAF, MYO6, GLYAT, CHST7, TJP3, GP9, BPHL, CHCHD10, TUBB2A, HEBP2, SERPINA3, MT-CYB, MCM2, IYD, SPP2, GIPC1, ATG16L1, MOCOS, SEC61G, RNF128, TACC3, EIF2AK2, LAPTM4B, SLC25A30, PIK3R4, FGA, PTRHD1, KCNJ8, TCEA3, DDX60, RHOBTB3, ARRDC3, SPINK2, KNSTRN, REEP6, SLC25A27, ENO2, RETSAT, DUSP14, SLC5A9, SGPL1, OCLN, ACAD8, RASSF6, TSC22D3, SLC37A1, GBP1, BBC3, PAPSS2, ATXN7, MUTYH, CISH, TUBB2B, TMEM63B, IFI44, OLA1, CXCL9, CENPK, GOLM1, DGAT1, ALDH2, DOK7, TNFAIP8, PES1, HTRA1, FUOM, ECI1, DPH2, HSPB2, GNAQ, APEX2, SLC19A2, IRF7, ACACB, NBAS, PRR18, CCR1, ADAT2, PCSK6, SAMHD1, MSX1, SUV39H2, UGT2A2, CENPU, PIM1, PCNA, TMSB15B, ARMC6, GPAM, SPART, GNB2, CORIN, FASN, EEF1E1, CD276, EDEM3, TNFRSF9, SHB, PTDSS1, DNPEP, DEPP1, HMGA1, TINAG, STBD1, MMD, ANP32E, ASB4, IFIT1, JMJD8, RDH16, CCS, SLC22A7, PIGL, RGS16, S1PR5, LAT2, STK38L, AIG1, ITGA8, SALL1, SH3BGR, HGD, DSCC1, SLC30A1, MFSD2A, REEP4, CBR3, VPS35L, ARHGAP5, WWC1, CYP4F2, FZD4, AMPD3, DAPK2, FCN1, SYNPO, TM4SF5, RFC3, NUP62, MARVELD3, RRAGC, PANX2, ETFA, ENPP1, PIK3AP1, SGMS1, MAGEF1, TMPRSS2, CA2, NCAPH, HMGB2, GPX3, SCIMP, SHMT1, HIBCH, SHMT2, SUSD4, PPARD, SEBOX, CYP26A1, FOXA1, ST3GAL6, KEL, LTBP1, FJX1, CASP14, TNFAIP1, CD300C, SDSL, ARHGAP10, CYP1A2, ST8SIA1, ARL11, PDE8B, NADSYN1, ZDHHC19, ETFDH, SCAMP1, NSMF, PCK1, PLP1, ARF6, TMEM181, CCDC34, PARP14, ELL2, CYP2C8, NUDT2, RDH10, PANK1, TPRKB, MBTPS1, ZFC3H1, APOA4, TMEM91, ARMCX6, HNRNPR, BTD, POLD1, STX7, STAT1, KLF9, PDP2, EREG, OAT, IFIT2, FAM107A, SRSF3, TBC1D17, SMC4, APOF, RHOB, LGALS9, NDRG1, TKFC, MDK, AVPI1, ELF3, TPST1, MGST3, ACSM5, FLRT3, FAM131C, CEBPB, DZIP3, USP2, ZC3H8, CCNE1, GPT2, SORL1, UGT1A6, C19orf25, VCAM1, CTH, OGDHL, ABHD17C, SFXN1, MAD2L1, BAIAP2L2, RHNO1, ARSG, MAD2L2, NAE1, GDPD2, CCDC71L, SPATA4, SCTR, APOL3, NRM, NDUFA6, GADD45B, AASS, MCM5, SGK3, ABCG1, PPTC7, CLDN14, CKS2, TLR2, ZBTB47, HMGCL, VNN1, PRSS35, MAGED1, BUB1B, AP1S3, TTC7A, UQCRC2, TIGAR, HLA-DMA, PRKD1, OPTN, EXOSC9, CDR2, SGF29, ACOT13, BIRC3, TCIM, PM20D2, SLC25A15, SLC2A2, HMGCS2, NOCT, IRF4, RSL24D1, SLC25A25, SMIM1, FGD3, SLAMF8, HCCS, EPSTI1, TAP2, NADK2, PEPD, RILP, SORT1, RASL10B, LY96, IL18, ZFAND5, NUSAP1, TOB1, TCFL5, CYP2A6, AP1S2, NECTIN1, HERC6, HAUS7, TREX1, FAXDC2, TREH, INKA2, GLTP, CDK6, CCDC8, CRABP1, GNMT, MX2, GPC6, ERN1, PPP1R3C, KIAA1191, PRPSAP1, MAP7, THBS1, DEF8, PCID2, PGC, ILDR2, ZNFX1, HOPX, HMGB3, TNFAIP3, RPS6KL1, FBLN1, SLC29A1, PYM1, LYSMD2, TGFBR3L, DHX58, HLA-A, NEURL1B, TNF, CCL4, SALL2, IFIT5, ENTPD8, PABPC4, PLCG2, DAPK1, ISG20, EXTL1, EEIG2, DTWD1, GCM1, TMEM266, KCTD9, UBE2C, CAMP, RELB, SNCG, BORCS5, AQP9, MICAL2, MADD, PINK1, CYP2D6, CYB5R3, ME3, AMDHD1, RPL3L, TM4SF1, DISP3, SESN1, AKR1C3, KRT18, GIMAP8, SDR9C7, TARP, SH2D4A, SLC13A3, MAN2C1, RETREG1, RRAGD, CDC20, UBE2E2, PPAT, CDC42EP1, POU2AF1, ADHFE1, RER1, YEATS2, PARVB, LILRB3, TMEM220, CDKN3, PSMB9, GJB1, NYNRIN, TRIM8, H1-3, CSRP1, CCL8, DYM, SLC66A3, BRF1, CYP7B1, IFITM3, CIDEC, SULT1B1, TFRC, PLBD2, MVK, EBP, SULT1C2, SDR42E1, IRF3, IMPA2, FABP5, POLD2, SERPINF2, PLPP3, BLVRB, MKS1, TEX2, PDHB, FAM20A, FCSK, CPT1A, TSEN34, CPB2, SGK1, ATP8B1, CNN2, MTURN, RRM2, BTG2, CHN2, MYRF, MUC13, YDJC, SLC6A8, ADAMTSL4, OSCP1, DNPH1, COL6A1, NOL3, PAPLN, KIF20A, MOB3B, NEDD4, EPCAM, GCLC, C2CD3, OSR1, KPNA5, HRG, HHEX, GSTM3, ASAH2, MPHOSPH10, OLR1, LPIN3, ZSCAN2, UNC5B, DDX39A, VCPIP1, TRPV5, HBM, IFI27L2, LRRN3, BMP6, PPARGC1A, AADAC, VTN, TUBB6, PTPRU, MRPS27, ARHGEF16, CNOT6L, CES1, PPP1R10, TLE1, DMTN, CCND1, GADD45G, LGALS2, SIK2, AKR7A2, AGXT2, TUBB, GATM, EVA1A, SLC27A5, E2F1, EML2, ZMAT3, CHI3L2, IL27RA, CXCL14, RAPH1, ACOT12, CNDP2, CROT, SCGB1A1, TSFM, UBE2L6, CXCL11, CEP57, GINS2, DNASE2B, RFX5, CERS4, TBCK, PLEKHH2, CBR1, DMAC1, LY75-CD302, PHYH, EAF1, DSC2, PCTP, RARRES1, TXNIP, CRIP3, CAMK2N1, HPD, SEPSECS, CENPH, AGMAT, KIF4A, IKBKG, ADAD1, KLHDC8B, BACE1, RGS10, AUH, CSF2RA, PLIN4, NUP205, PYCR1, UBE2T, KLRC1, ADSS1, OASL, PECR, CELSR2, MB21D2, STMN1, GRAMD2B, INSIG1, SDS, CREM, RCAN1, LDHD, UBE2QL1, SLC13A5, CDK5RAP2, KIFC1, FMO5, S100A8, ACP2, SOCS2, CYP4A11, UAP1, ITGB3, MSR1, PNKD, TMEM52B, PPP1R3B, TFEC, TAT, NOXA1, RNF213, LY6D, HAGH, MMP9, BAG3, NDUFA3, DNM3, NUCB1, PALMD, LGALS1, CIMIP4, CNRIP1, C5AR1, FOXS1, KLF15, PALM3, ACSS2, PEX14, ERBB2, GMPR, SPATS2L, ATP11C, CYP2J2, PROSER2, DPY19L1, ECH1, LRRC23, ITGAX, RCL1, LCK, FETUB, PSMC3IP, CLEC7A, MESP2, TET3, LSMEM2, AK8, GYS2, GCDH, TESC, GLDC, CCDC120, FKBP1B, SEMA3B, SCAND1, S100A10, MCUB, HAMP, AHR, CHAC1, TMPO, SLC22A3, EPB41L4A, COX6B1, ECHDC2, MT1E, RSAD2, PMPCB, CCNF, NDUFV1, FFAR4, LST1, TERF2, ADTRP, SLC39A5, LTC4S, RCE1, FXYD2, SLC22A1, SLC30A5, DHDH, HSD17B8, RIPK4, ABCC6, EGLN3, ARHGEF10, SENP8, HAUS1, MYO1B, CMKLR2, SPIN1, UGT1A10, PXYLP1, TRAF4, PHB2, TTC22, NAXD, APOC4, SCRN2, ACVRL1, ST3GAL2, HAL, CD247, DLG2, GGCT, C21orf91, FOLR2, ACSM4, PCLAF, PAQR7, ITIH5, PEMT, SESN2, CUX2, RAD51D, TOR3A, ENTPD5, CCNB1, NEMP2, RAB30, NFKBIE, NR1H4, PPP1R1B, ABCD3, ADCY7, DHRS4, PC, BBS12, SIK1, HACL1, MX1, ZNF791, ALDH18A1, NQO1, FGF21, ZDHHC2, SLC10A1, NINL, TM7SF2, CPED1, CXCL10, HBB, MT3, MCOLN3, COL18A1, CDKN1A, RASD1, UBD, HOMER2, NHSL1, UGT2B4, FOXM1, C2CD2, HSD3B7, CD9, GCHFR, GCK, NR0B2, ARID5B, SAA1, TSPAN4, TMEM248, GTF2F2, TTC23L, KLF10, HMMR, BDH1, NMRAL1, HLA-G, GLUL, SERHL2, MYCL, CYP39A1, DLGAP5, TOR1AIP2, SLC51B, RACGAP1, PIP4K2C, GSTT1, KATNB1, THRSP, GINS1, MAFB, NKD1, DMBX1, TRIM63, CCL3L3, GHR, TSPAN6, SELENOW, ITIH4, SEC31B, F9, CDC42EP5, S100A16, STIM1, DIO1, ENTPD3, VWA8, TRIM14, FZR1, DNAJC12, HSD3B1, HSD17B6, RHBDF2, SLC38A3, ARMC12, LRG1, SLC16A5, SERPINA11, ZBED3, ECHDC3, SH3BGRL, OAS1, CYP1A1, APOA5, SYNGR1, SHFL, ACADL, AMBN, GBE1, AHCY, LILRA5, SEPHS2, IFIT3, RORA, DDIAS, TUBA4A, RNPEP, ARG2, TRIM37, FMO1, SLC16A6, TREM2, ACAD11, SCD, EVI2A, B4GALT5, ADGRV1, RAD51, ECHS1, PER1, WNT4, FOXP2, AFM, CYP4X1, TFCP2L1, ZBTB16, PER2, LYZ, ANGPTL4, TSKU, SIGMAR1, UBE2A, SYTL1, RAB3D, MLXIPL, ACAT1, PMVK, IRAK2, RIGI, SLC16A4, PCM1, AADAT, MT2A, CLSPN, RGS3, TOP2A, PHLDA3, TACC2, RCAN3, BAG2, CDO1, CFH, IFITM1, LPIN1, TTC32, CA3, ENPEP, FOXA3, CYP4V2, RAP1GDS1, HADH, CTPS1, SLC36A4, FGD6, TMEM45B, TP53INP1, AOX1, SMTNL2, PFKFB3, ZFYVE1, SLC35E3, PLG, SACK1F, HSPA14, NRG4, HAO2, CDHR5, DKK1, TIMP3, GLS, ARAF, TP53INP2, ITM2C, RAB34, NFS1, ASF1B, NCAPG2, IGFBP1, GLB1L, ANKS4B, HMGN1, CDK1, IGLL5, C11orf86, STK4, GLRX5, TAP1, BLVRA, SERPINA7, CLEC2D, SERPINF1, LAMB1, S100A2, BCL2L1, CNNM2, GSTA4, PPL, SAA2-SAA4, NEK2, TMEM144, WASHC4, GBP4, PWWP3B, SUCNR1, HACD3, ANKRD33, ARPP19, NAGS, PAQR9, ST13, CHIA, MARCKSL1, RASL11A, AMACR, TMEM38A, H2AZ1, CCN2, ID2, AEN, RDH11, UBAP2, MSRB1, CDK2AP1, SMDT1, ALDH3B1, CSKMT, PRR16, ACOX1, PARG, KYNU, IGFALS, TRIP6, GBP5, PIR, CLIC2, BCKDHA, MARCO, WDFY4, PCCA, SPATA33, MTFP1, COXFA4L3, IL20RB, CELA2A, CYP2E1, WASHC3, TNFSF12, MCM4, A2M, NPR3, CENPO, CLIC1, MT1X, FBXW9, AR, MMUT, PPP1R3G, SPATA20, CALML4, UHRF1, PITRM1, HNRNPA3, PRIM1, PGM2, CACNA2D1, TENT5A, WEE1, MCM3, CPXM2, CKB, GRAMD1B, SERPINB9, UGT2A1, ATAD2, ACSM3, IZUMO1, CYP27A1, PCSK9, SPINK5, AACS, PPP4R3A, EMP2, TRIP12, TSPO, RERE, MTMR7, DUSP1, PLN, PLIN3, SHISAL1, LMNB1, HAND2, ST3GAL5, ANK3, BRCA1, CSAD, DHX57, FNBP1, XKR9, SULT1C3, SLC67A1, HSD17B13, TNFRSF12A, SLC25A17, MYC, HIPK3, ARL3, NOB1, UGT8, IL1B, FZD5, ABCG5, MPZL2, GMFB, TOPBP1, NUF2, APMAP, ZBTB7B, ABRACL, ARHGAP15, SC5D, CYP4F3, CCL2, PARP12, CRYAB, LCAT, ENC1, DDI2, UBA7, WDR64, PSRC1, WDR70, LSS, ZPR1, DHTKD1, PCP4L1, BCL2, NID1, NFIL3, VPS13D, SLPI, S100A12, MT-ND1, MAOB, PLAC8, SLC2A8, NABP1, ZFP36, LMO7, URM1, SLC45A2, SLC5A6, LIPG, HELLS, SORBS3, SYCE2, CMBL, S100A9, MKRN2OS, B3GNT8, GZMA, CRIP1, VSIG10, PDE9A, TPD52L2, SLC25A45, GLTPD2, PTTG1, ISOC2, NAA50, C12orf57, FKBP5, ASPH, AKR1C1, FEN1, BTG3, FRMD1, DECR2, RNASEL, SLC37A4, RFTN1, CNNM4, SULT1A4, TNIK, AGL, CDCA5, FAM81A, SERINC2, PALB2, RAB3IP, SMARCC1, UBXN8, PM20D1, ACACA, CCDC198, CRP, SMPDL3A, ATP5MK, BUD13, MTPN, GRHPR, ATOH8, MFSD6, ALOX5, FRMD3, PDLIM7, TTK, ZBP1, VWA3B, BANK1, IL22RA1, AHSP, SLC29A3, SUMO1, ATL3, PREP, MPDZ, ISG15, FBXW4, GEMIN5, SPSB3, RHOU, DHRS7, GAREM1, EFNA5, SLC25A20, ACADS, ME2, LIMK1, MORC1, HBA2, NXT2, DECR1, CXCL2, EIF4EBP3, CREB3L3, SLC25A47, APOB, SLC1A2, GATD3, TMEM167A, ULK1, RAP2A, TUT7, COMMD3-BMI1, AK6, UGT2B7, SRXN1, DOK2, CXorf38, CYP26B1, CFAP299, TMEM160, CYP20A1, GNPNAT1, PSEN2, AQP7, SCNN1B, ABAT, ORC6, PRR5-ARHGAP8, FAHD2A, PHKB, TCF19, HSD17B2, RARS2, GIMAP4, NCKAP1L, ICOSLG, POLE, UBE2E1, PLEKHG6, PDZK1IP1, SPX, RBP5, SLC17A4, RHOQ, GOLT1A, DNAL1, FIBP, CELSR1, SELENON, ZAP70, CBR4, SLBP, STARD4, CABLES1, MICB, SRI, SERPINA5, PLA2G12A, PDIA5, FGG, FABP3, GM2A, COX6A2, RASL11B, UROC1, ST6GALNAC2, AKTIP, YWHAH, KIF12, RIBC1, ETNPPL, PKD2, PBK, ACMSD, BAX, SLC26A11, OTC, ZNF219, HERC5, APCDD1, S1PR3, ELL, NFKBIA, HLA-DQA1, ZNF385C, CMKLR1, SLC22A10, KCNQ1, SCML4, TRAF2, PRKAB2, CLDN7, NUP210, NPM3, FOXA2, FAM174B, PARP3, ALMS1, TIMM8A, SPAST, RILPL1, HPRT1, PADI2, KIAA1549, GABARAPL1, PAFAH2, HGSNAT, CMPK2, LBP, SLC17A1, RLIG1, PTPMT1, KLHL3, EGR1, NOD1, AFP, SMS, LIN7A, ALAS2, TM4SF4, DEFB1, RNF43, C4BPA, CLIP2, SOD1, SLC25A21, MFSD1, SLC35E2B, HSD17B4
Column: 12864_2015_1283_MOESM2_ESM.xls-Table_S1-BlastSymbol

Genes (1267): SDS, SLC25A38, AGMAT, TOR3A, FAM111B, SCML4, PYY, HES1, LGALS3, DECR2, LCAT, RHOBTB1, DHRS7, TOM1L1, GADD45GIP1, YAE1, CYP1A2, ADHFE1, UBXN8, RAI2, PON1, ANXA5, NDUFA2, PTPRU, PTGR1, TMEM164, AIG1, TRHDE, CUX2, HSD17B2, TRIM8, PLK2, GALP, SH3BGR, TPRKB, AVPI1, GJB1, ABAT, FDFT1, TM4SF1, IQCF3, HAO1, RFX5, CACNA2D1, GIMAP4, DISP3, ANKRD33, FUS, SDSL, SYK, VWA8, DZIP1, EMC9, CDHR3, PRAP1, PDIA4, TSPAN5, PRNP, LACTB, CENPO, SFXN1, MKS1, BHLHE40, GNB4, PLB1, CD3D, DPEP1, PPM1F, CCL8, PTGR3, CXCL10, HRG, MYBL2, DPY19L1, TP53INP2, CEP128, TM7SF2, PINK1, GTF2F2, PCNA, HSD17B13, TYMS, GSTA1, CD8A, EREG, ECH1, TUFT1, CA2, SCNN1B, SIRT3, ARSB, ATP7B, FOS, APMAP, ARMCX6, GIMAP8, ENTPD5, GBP1, CLUH, POLD2, BUB1, SERPINI1, DHRS4, LYVE1, UROC1, FOXM1, JAG1, RGL3, GPNMB, SEC31B, RCE1, DENND3, FOXS1, ARHGAP15, SIK1, BUD13, ACSL1, CMKLR2, BRCA1, PRELID2, SUCNR1, PIGR, PACSIN3, PDE4B, PTTG1, RASSF6, HYI, BTD, KCNMA1, ABRACL, PMPCB, RRAS, PCK1, CDKAL1, CORO7, CYP27A1, RNASEL, GNPTAB, PIK3C2G, DNAJB11, BLVRB, HACD3, POU2AF1, ISG20, TMPRSS11D, HSP90B1, GALM, PCCA, ARVCF, METAP1D, VPS13D, RAD18, ENPP1, HGD, INKA2, CD2, TAT, NUSAP1, FSCN2, MCM2, PSMD5, EIF4EBP3, SCML1, INHBC, SULT1C4, MDK, MRTO4, HEBP2, GBP6, PYGO1, AR, TTC17, TMEM63B, RDH10, TIMP1, PLCG2, FAM81A, IFIT2, SLC16A5, AKR1C1, ACP2, GMPPB, GAL3ST1, MUC13, ACOT13, GPR183, GOLT1A, MICAL2, INPP1, LDHD, IMPA2, LOXL4, ORM1, SLC67A1, RNF213, CYP1A1, GRHPR, GPR153, EPSTI1, CCN6, AMIGO2, SLC10A1, HMGN1, CSAD, PM20D2, SERPINA7, PHYHD1, LTBR, FBXO36, ACSM3, LSMEM2, ADAD1, PON3, B3GNT3, TMEM91, STAT3, MBTPS1, LMAN2, NLRC5, PRR16, ABHD14B, GLRX5, IGFBP4, PPIB, ECHS1, PLSCR1, DFFA, MDH1, PFKFB1, SLC17A4, PDCD4, GZMH, SERPINE1, CCR5, CPOX, SLC27A6, ADSS1, KYAT3, MSMO1, SOD1, WEE1, EXTL1, STK10, COL8A1, GPT2, FAXDC2, SORBS2, ALDH6A1, SH3YL1, EGR1, CDHR2, VPS36, GAMT, PGLYRP2, CKAP4, STEAP3, TRPV5, CALHM6, NEMP2, ABHD3, TMEM38B, PDZK1IP1, TUFM, FKBP1B, ARMC12, MORC1, MRPS27, ACSM4, NOCT, XRN2, GDPD2, SCGB1A1, PPT2, BCL2, TPST1, MMACHC, SLC13A3, ADIPOR2, CROT, ATP10D, THRSP, ZBP1, TIMM8A, RHBDD3, HJV, RRM2, TMEM160, CD302, NNMT, SMS, NUDT19, CYP39A1, IVD, FGG, CCL4, ME3, KIAA0319, MARCO, CCDC85C, CLDN12, FADS2, FOXA2, TSNAX, LIN7A, SLC25A21, PDIA5, STING1, MCCC1, TSLP, CXCL14, MYO1E, SLC6A8, STAT1, RAB17, NUF2, MMP1, SLC25A17, LRRC23, INHBA, FLVCR2, C8B, SLC16A4, ACADL, CLDN3, IBA57, CD276, RIPK4, CTSL, ASB4, HEBP1, RCAN1, DMBX1, GPX3, SLC12A9, GLYAT, PLS3, TCF19, BTBD2, TIMP3, NCAPH, RGS16, FBXW5, KLF6, MRPS14, TIMM50, CFH, KCNJ16, JMJD8, SLC27A4, HSD17B6, BLVRA, ANXA1, PRXL2B, TMEM186, RILPL1, SIT1, UNC5B, CHN2, RIGI, AGXT2, CRP, SC5D, CRYAB, AFM, KDELR3, ACOX2, HJURP, RNF43, PARP12, SYCE2, PRR18, ZSCAN2, ICOSLG, C2CD2L, HSD17B7, ADGRG7, C6, CDKN1A, FFAR4, PTGR2, CD84, CP, RNF125, PLG, E2F1, PLD1, CMPK2, WASHC3, RNFT1, CALML4, ATP5F1B, MVK, TUSC3, CLDN4, UGT1A10, SLC25A22, HCAR1, GADD45B, KIF4A, DNPH1, MAPKAPK2, CSGALNACT2, FABP5, PARP14, ESRRA, RFXAP, KDM5A, TTC22, KYAT1, DGAT2, SGMS1, GCLC, PIK3IP1, NAT8, PRDX6, NIPAL1, CYP51A1, SLC35E3, PTPMT1, MOXD1, HSDL2, SPART, TM4SF4, KHK, SLC45A2, KLRK1, FCN1, IL17RB, SFTPA1, PDCD1LG2, ZBTB16, GPR39, KNSTRN, CYP4V2, RNF128, FAHD1, KEL, ACTG2, PANX2, GLTPD2, IFITM2, OSCP1, F9, PAQR7, SYNGR1, CGNL1, BTG3, UGT2A1, SH2D4A, CD300C, BATF, CD83, SYNPO, LECT2, FMO5, STARD10, REEP5, MPG, SLC25A27, TSPAN4, FDPS, ITIH4, KLHL8, SACK1F, MCM4, CCNE1, TRMT13, DIO1, CLIP2, TMEM177, ACADSB, ZBTB10, STMN1, RPL3L, HIGD2A, STS, CD3G, SEC16B, BDH1, PPA1, AMBN, FAM149A, WNT4, RND3, IFT54, SERPINA11, ERP44, STOM, PIPOX, AOAH, GBP2, MDH2, SLC20A1, PHLDA3, CDC34, SRI, SALL2, PCSK6, SPHK1, BMAL1, LAD1, KLK15, NME5, COL18A1, CRIP3, ZNF219, SLC22A5, KIF12, ERP29, UPF2, GBE1, ZFAND5, PCLAF, DOK2, ARHGEF16, NUGGC, PLPP5, DKK1, RILP, CCDC71L, SAP30, ME2, EFNA5, SPATA4, ASGR1, IL33, LY75, FAM89A, RPS6KL1, IRF7, RNF152, GABRQ, FGA, AUH, FJX1, TNFRSF12A, SOCS2, PAPSS2, CD93, C1QTNF1, LGALS1, PCP4L1, TNFRSF19, MBNL3, GNB5, BIN1, FBLN1, ATAD2, SULT2A1, LIPG, GYG2, LPO, PLIN3, GRAMD1B, MCM3, SDR9C7, FCN2, CREB3L3, OPTN, HPN, SLC30A1, MT1A, DNAJC17, TIMM13, S100A8, DBI, SHISAL1, APOBEC3F, LPCAT3, FXYD6, RBM22, FOXO1, AHR, PRDX3, ADI1, TUBGCP4, CCR1, STARD4, PYCR1, PTGDS, SLC22A7, NR2F6, CSF1, IL21, NCF2, IFIT1, CIMIP4, NUAK1, CCL3L1, ABCD3, PREP, TPRG1L, MSRB1, LRRC2, TREM2, FAM110D, PSMB8, SLC46A3, IL2RB, CD247, HSD3B1, BLOC1S6, ARAF, TRPC1, IL4R, TNFAIP1, CCDC167, PDIA6, CTSW, TM6SF1, PALM3, NPC1L1, ZBED3, VCPIP1, FBP2, SALL1, ARHGAP26, GLIS2, RGN, SARAF, TSPAN6, TAP1, NAXD, PGC, SPMAP2L, PEPD, TXNIP, YDJC, HMGB2, JDP2, RETSAT, ACAA2, TLR2, KPNA2, PARG, AFP, CRABP1, ENHO, GSTZ1, SFRP1, SLC26A11, YEATS2, EFHD2, LAMB1, DCTPP1, PEMT, UGT1A3, CAMK2N1, CPT1A, HM13, XAF1, CPB2, CDHR4, UNC5D, TET3, PLP2, MAT1A, CKAP2, GPT, RHOBTB3, BTC, SERPINF1, DCLRE1B, LDLRAD4, KIF20A, PHB2, B4GALT5, IYD, MFSD12, LAMA3, IP6K3, DERL3, BMP5, FMO1, ACOX1, CHKA, VSIG10, GNB2, NEK3, PLPP4, IL2RG, DPP3, SMC1A, PAPLN, SLC1A1, ZFAND2B, SDF2L1, NUDT2, CNNM2, CDC20, PHACTR2, RAP1GDS1, MTFR1, LYPD6B, ULK1, NINL, SULT1A1, AEN, CHAC1, SDR42E1, ID4, RAD51, SLC6A12, PTDSS1, CPXM2, F12, CDC42EP5, MSR1, FCRL1, SMC4, SLC1A2, KITLG, SPATA33, LEPR, PTRHD1, NRM, SLC68A1, HPRT1, WWC1, FCSK, DNASE2B, TCN1, ETFA, ZNF385C, ST3GAL2, TACC2, PHF23, MBD2, SLC43A2, BCL2L12, IL1B, MAOB, UBD, TMSB15A, RNF2, UBAP2, ELMOD3, HINFP, DUSP14, CCNB1, RAB3D, SERPINF2, AMACR, SESN1, ZDHHC19, SLC29A3, HBB, HSPB2, ZFYVE1, IFIT3, IL27RA, ZBTB47, NDUFA9, PIM1, CAV1, IFI27L2, VRK1, TRIB3, UQCC1, AZGP1, ALS2, PEX14, CCL2, MOCOS, EPCAM, CNTROB, ELMO3, BMP6, PPL, FOLR2, CLSPN, ABCC2, PLIN4, SORD, AKR7A2, SLAMF7, ARHGEF40, ACACA, RASL11A, FKBP11, MAP4K4, GOLM1, FOXA3, ID1, ANGPTL7, GFER, ECI1, AGPAT2, DDT, ACSL4, MCOLN3, NDRG1, SLC27A2, LMNB1, ACTR6, LTC4S, SYBU, S1PR3, TRIM14, ACAD11, FCGR1A, MTX1, DDX60, UHRF1, BCKDHB, HEATR1, RGS10, THOP1, CAPN5, FAM20A, UTP18, TADA1, FXYD2, TMPRSS2, PITRM1, BAX, KCNAB3, MRRF, SAA4, LAMB3, TENT5A, SLC48A1, TPCN2, IZUMO1, LGR4, CTTNBP2, TGFA, C5, BBC3, AMPD3, PLAT, REC8, CABLES1, SLC30A6, RAB32, CDHR5, MAD2L2, SEC23A, CLEC7A, SP2, PPP4R3A, DDO, UBA7, ABCG1, NDUFS8, CCDC120, ANKDD1B, HELLS, PEX11G, RFC3, CRIM1, CA14, CGAS, ALDH1A2, DBR1, ARHGAP30, TNFAIP8, ASH2L, PHYHIPL, SLC22A3, EPHB4, EGLN3, ST6GAL1, FBXW4, OAT, RPS19BP1, MPZL2, CD9, ABCA6, GIPC1, CD163, BCKDHA, CD3E, IKBKG, PECR, ACVRL1, RDH11, AHCY, DSCC1, LIPC, DSC2, CCL14, CRELD2, FGL1, XCL1, MFSD2A, ECHDC2, IVNS1ABP, KLF11, HSD17B4, RIBC1, EIF4E3, PRPSAP1, PPP1R1B, SREBF1, P2RX4, REEP4, SLC2A8, PHGDH, LCK, RGS14, IRF3, STBD1, P4HA1, MMUT, LIAS, UCHL1, NR1H4, SAMM50, CAPN2, NTAQ1, SETD7, MAFF, CES1, CCS, PXYLP1, MITF, ANTKMT, MX2, VKORC1L1, SEMA3B, NHLRC1, TDP2, PLCL2, HAMP, INHBB, MAGED1, PCSK9, SPACA1, MRPL4, BCAS4, GLUL, FAM107A, IGFALS, TSC22D3, ASPA, AIFM1, SOAT2, ST3GAL6, PRDX1, NUCB1, RCC1L, PHYH, CNDP2, HMGCS2, SPATS2L, RORA, SUSD3, ADAMTSL4, GPR19, GARNL3, CORIN, LRG1, ZNF106, PSRC1, TMSB10, MEGF9, UBE2L6, CDK1, ST13, CYP2E1, RARRES1, CD151, DMTN, PAFAH2, MICALL2, FADS1, S100A16, ACOT12, PON2, CLDND1, CCDC158, NFIL3, CES3, TUBB2B, TAGLN, HOPX, CDO1, ACAD9, ENTPD3, ALDH2, HERC5, ISG15, ETNPPL, ZFP36L2, LRRC8A, MGST3, HERC6, NEK2, TSPO, MAP7D1, CMBL, ADAT2, RASL11B, UBE2C, SGPL1, PM20D1, GCHFR, DGAT1, ILDR2, HOMER2, MLXIPL, TMED7, UAP1, SLC25A20, ANK3, PROCR, SESTD1, HSPA14, PTOV1, ENC1, SLCO2B1, TEP1, ALMS1, SLC39A5, NQO1, SUV39H2, DYNC1I1, LPIN3, SELENOW, NDUFA10, AKAP5, KYNU, PPARD, MOCS1, MRPL19, COMT, LAPTM5, DDOST, CCN2, MORC3, TM4SF5, GZMA, PMVK, DMAC1, CDK5RAP2, CLDN15, PSMD8, SNTB1, SEPHS2, TMED8, GRB7, IFITM3, TERF2, EPOR, PLP1, DDIT3, SYTL3, MANF, ACY1, ETFDH, B9D2, PLBD2, NDUFV1, PBLD, HAUS7, GHR, P2RY14, METTL27, FGB, KLRD1, AK3, MAN1C1, TRIP12, PEX5, CA3, PDIA3, KCNJ8, SLC25A48, VNN1, ACADS, DAPK1, MRPL3, OSBPL7, DUSP6, LDLR, FKBP5, EEIG2, ISOC2, KCTD9, BAG3, NDUFA3, GATM, PIK3R4, CERS4, TNF, CAV2, GUCA1A, CHCHD3, DDRGK1, AQP9, HDDC2, UPB1, ITPKA, ASAH2B, IRF8, PGGHG, HMGA1, IL22RA1, GNPNAT1, BBS12, HMGCL, PRKD2, HADH, SORBS3, BTG1, PANK1, APIP, PCCB, RCL1, LYSMD2, CCNF, ATF5, NNT, DHX58, CXCL2, PDP2, CAPSL, PRKAB2, APOC4, CKAP2L, TREX1, CTSB, PROX1, SPP1, HPD, KLF15, PLCB2, MTMR7, OCSTAMP, PSMB9, RNASEH2B, LBP, BLNK, TAP2, TFG, DTNB, ACSL3, AACS, NUCB2, MYRF, TSEN34, CADM1, TRABD, SLCO2A1, KNG1, MMD, TMOD3, TENT5C, TTC23L, ENPEP, MYO6, PIM2, OXSM, RAB34, CXCL9, METTL24, PBK, CBR3, ATXN3, SLC30A5, NAGS, PLA2G12A, ECSIT, ZNFX1, FOXP4, MGAM, LEAP2, SERINC2, OASL, UGT1A6, COASY, CISH, ABCG5, GPALPP1, PLN, CHCHD10, APCS, MX1, CNN2, DZIP3, DIRAS3, A2M, MARCKSL1, LITAF, ALDH1B1, TECTB, DNPEP, MYH15, CMKLR1, RCAN3, THBS1, RHBDL1, GBP7, PDK4, ACAT1, HOGA1, EBP, SUSD4, HS3ST2, SLC37A1, APOA2, IFITM1, RNF39, SESN2, AP1M1, OLR1, DECR1, RFK, HAO2, BRCA2, PDHB, POLE, GRTP1, GLDC, CKMT2, NABP1, GNMT, CASP2, EPB41L4A, DUSP11, MFSD6, CDC42EP1, CDCA7L, PGRMC2, SULT1C2, SLC38A4, PCID2, ARHGAP8, ITGB3, CCDC191, RAD51B, SUCLG1, RAB6A, OTC, CYP26A1, ARSG, NSMF, ATOH8, IL20RB, OGDHL, KLRG1, SLC51B, FUT1, SOAT1, CPN2, MCM10, GCDH, KLHDC8B, TMEM70, ORC6, TMEM125, SERPINE2, PC, TMEM123, PKD1L3, MYO16, FRK, NAV3, TRIP6, LCN2, SLC25A47, TUBB2A, MPV17L2, CLIC1, MIOX, ZBTB7B
Column: 12864_2015_1283_MOESM2_ESM.xls-Table_S2-Symbol

Paper: PMC4328429 (part 2 of 4)
